Paper: PMC5503550
Source: Rummagene, which extracts columns of genes from supplementary tables. Genes are given as human symbols even where the study used another organism, and not in the table's order.

Column: oncotarget-08-38517.nxml--Proteins
Caption: Immunohistochemistry was employed to assess IGKC, AAT, SH**3**  The expressions of IGKC, AAT, SH3BGRL3, osteopontin, gelsolin, cystain-A and LMAN2 in LACs and adjacent normal lung tissues4-12IGKCAATSH3BGRL3osteopontingelsolincystain-ALMAN2
Genes (5): SERPINA1, SH3BGRL3, GSN, LMAN2, SPP1
